Paper: PMC12836677
Gene lists read by software from the paper's tables and supplementary files (Rummagene). Names were converted to human gene symbols, whatever the organism studied; row order is not kept.

Column: main.nxml-Table_3-Gene
Genes (22): BRCA2, TP53, MUTYH, CDK4, RAD51C, ATM, MSH2, CDH1, NBN, MLH3, CHEK2, PALB2, BMPR1A, APC, MSH3, BRCA1, MLH1, MSH6, STK11, PMS2, RAD51D, POLE

Column: main.nxml-Table_3-Pathogenic_variants
Genes (5): SDHAF2, ATM, BRCA1, MUTYH, BRCA2
